Paper: PMC5514919
Source: Rummagene, which extracts columns of genes from supplementary tables. Genes are given as human symbols even where the study used another organism, and not in the table's order.

Column: oncotarget-08-37423.nxml--Unnamed_0
Caption: expression of PBRM1. In addition, 51% of them lost ARID1A, 14% of them lost SETD**2**  Summary of protein expression losses in ccRCC tumorsPBRM1ARID1ASETD2SMARCA4SMARCA2
Genes (5): ARID1A, PBRM1, SETD2, SMARCA2, SMARCA4
